Source: Rummagene, which extracts columns of genes from supplementary tables. Genes are given as human symbols even where the study used another organism, and not in the table's order.

Genes (34): SYNE3, SLC17A4, NTSR2, CLEC4C, CPA3, SDC3, SPINK4, ITGA2B, SLC4A1, COL15A1, PRG3, IL5RA, CEL, TFF1, GATA1, TMEM52B, GTSF1L, L2HGDH, ADARB1, ZNF22, IRGC, LPCAT2, PDE6H, KEL, GCNT2, SERPINC1, CLC, RB1, CHN2, TMEM86B, IL4, SLC25A33, LIMS3, KLF1
Column: emss-61290.nxml--c_Adjusting_for_white_cell_counts
Caption: results identified 36 loci with FDR < 10−4 and 62 loci with an FDR<0.005 (**Table 2**)  Meta-analysis of association of total serum IgE concentration in three subject panelsLPCAT2IL5RAZNF22L2HGDHIL4SLC25A33RB1SERPINC1TFF1SLC17A4TMEM86BCOL15A1CELSPINK4ADARB1MFSD6TMEM52BFAM112ASLC7A11KELPIK3CBTMEM41APDE6HSEPT12KLF1ITGA2BPRG3SLMAPPRG2EFNA3SLC43A3CLCALDH3B2GATA1

Genes (67): IVL, ADARB1, MRPS15, ITSN2, ZNF22, AFF4, SYK, CENPU, CHN2, ADAMTSL1, RSPO1, MAD2L2, MYNN, PIKFYVE, FCRL2, POGZ, SEMA6C, GNPNAT1, LGR6, UBE2D1, PEG3, WDR41, IL5RA, SCFD1, GTF3C1, TFF1, LONRF2, TAB1, RB1, MBNL2, PON3, PCSK9, ATXN10, LGALS7, FAM20B, LPCAT2, SCML2, FOXI1, CEL, FCER2, VSTM4, LRRC75A, SRSF2, OTUD7B, TMEM52B, ZNF460, MYL9, ZNF710, SSR1, GSTP1, L2HGDH, NTSR2, GFI1, IL4, WDSUB1, GPR160, CTSO, ITGAL, ECEL1, SLC4A1, SPATS1, KIF12, RBM26, MOBP, SERPINC1, SCP2, TMEM14B
Column: NIHMS61290-supplement-2.xlsx-LNIGE_Regression_SEX_AGE_Par_Se-Unnamed_14
Caption: cell counts. We identified partial associations with eosinophil numbers for all IgE associated loci (**Supplementary Table 2**)

Genes (63): GTSF1L, SERPINC1, IL4, STAR, IRGC, KEL, SLC7A11, ALDH3B2, MRPS15, ADARB1, ZNF22, IL5RA, PLA2G1B, TMEM52B, CLEC12A, LGALS4, SPINK4, SLMAP, SDC3, HEXIM1, LPCAT2, TMEM41A, PRG2, IL33R, SLC43A3, ITIH4, PRG3, CTRC, DMBX1, L2HGDH, CLC, CEL, EFNA3, TFF1, RB1, COL15A1, PMM2, CAMP, ZWILCH, RIPOR2, SLC4A1, HAL, PDE6H, ART4, KLF1, MRPL28, A2ML1, OXER1, SLC17A4, GCNT2, TIGD2, CPA3, GATA1, PIK3CB, SLC25A33, STS, SRRM2, CCR3, PSPN, SYNE3, ITGA2B, MS4A2, TMEM86B
Column: NIHMS61290-supplement-1.xlsx-IgE_response_Age_Sex_AgeSex_Chi-Unnamed_1
Caption: covariates. We identified 34 loci with a false discovery rate (FDR)<0.01 (Figure 1 and **Supplementary Table 1**)

Paper: PMC4416961
